Paper: PMC5156876
Gene lists read by software from the paper's tables and supplementary files (Rummagene). Names were converted to human gene symbols, whatever the organism studied; row order is not kept.

Column: WJCC-4-390.nxml--Cancer
Caption: evaluated. Including the patient reported in this paper, chemotherapy-induced reticulate hyperpigmentation has occurred in **1**  Characteristics of patients with chemotherapy-induced reticulate hyperpigmentationNHLGITAMLALLBCBC8MECOC
Genes (5): BCR, BGLAP, CCL28, P4HB, RTEL1
